Source: Rummagene, which extracts columns of genes from supplementary tables. Genes are given as human symbols even where the study used another organism, and not in the table's order.

Genes (1660): A1CF, A4GALT, AACS, AASDH, ABCA13, ABCA3, ABCA4, ABCA5, ABCA8, ABCA9, ABCB10, ABCB5, ABCB6, ABCB7, ABCB8, ABCC10, ABCC11, ABCC12, ABCC2, ABCC4, ABCC5, ABCC6, ABCC9, ABCG2, ABCG4, ABLIM1, ABLIM2, ABLIM3, ABO, ACAP1, ACAP2, ACAP3, ACOT1, ACOT12, ACOT2, ACOT4, ACOT7, ACP3, ACP4, ACP6, ACSM2A, ACSM3, ACSM4, ACSM5, ACSS3, ACVR1B, ACVR1C, ACY1, ACYP1, ACYP2, ADARB1, ADGRB1, ADI1, ADIPOR1, ADIPOR2, ADO, AGAP1, AGAP2, AGK, AGRP, AIM2, AK3, AK7, AKAP8, ALCAM, ALDH1A2, ALDH1L1, ALG1, ALG10, ALG10B, ALG11, ALG12, ALG13, ALG14, ALG2, ALG3, ALG5, ALG6, ALG8, ALG9, ALKBH2, ALKBH3, ALLC, ALOX12, ALOX12B, ALOX15B, ALPG, ALPI, ALPL, ALPP, ALS2, AMDHD2, AMOTL1, ANP32A, AP3B2, AP3D1, AP3M2, AP3S2, AP4M1, AP4S1, APBB1, APEX2, APIP, APOBEC1, AQP1, AQP2, AQP3, AQP4, AQP7, AQR, AREG, ARFGAP2, ARFGEF1, ARFIP2, ARHGAP11A, ARHGAP11B, ARHGAP12, ARHGAP15, ARHGAP17, ARHGAP18, ARHGAP19, ARHGAP20, ARHGAP22, ARHGAP24, ARHGAP25, ARHGAP26, ARHGAP28, ARHGAP29, ARHGAP30, ARHGAP31, ARHGAP32, ARHGAP36, ARHGAP40, ARHGAP44, ARHGAP45, ARHGAP8, ARHGAP9, ARHGDIG, ARSG, ASAH2, ASAH2B, ASIC2, ASIP, ASPH, ATG3, ATG4A, ATG4B, ATG4C, ATG4D, ATG7, ATP12A, ATP2B1, ATP2B2, ATP2B3, ATP2B4, ATP4A, ATP4B, AZI2, B3GALNT1, B3GALT1, B3GALT2, B3GALT4, B3GNT3, B3GNT4, B3GNT5, B3GNT6, B3GNT7, B4GALNT1, B4GALT5, B4GALT6, BACE1, BACE2, BCAS2, BCHE, BCO1, BDH2, BECN1, BECN2, BET1, BET1L, BHLHA15, BHLHE40, BHLHE41, BIK, BIN1, BIRC6, BLM, BMAL1, BMP10, BNIP1, BNIP2, BOC, BPGM, BPNT1, BRS3, BTC, BUD31, C1D, C1GALT1, C1GALT1C1, C4BPA, C4BPB, CA1, CA12, CA13, CA14, CA3, CA5A, CA5B, CA6, CA7, CA8, CA9, CACYBP, CARD16, CARD18, CARD6, CARD8, CARD9, CASK, CASP4, CASP5, CAV2, CAV3, CBR1, CBR3, CCDC12, CCNG1, CCNG2, CCS, CD151, CD164, CD1A, CD1B, CD1C, CD1D, CD1E, CD27, CD276, CD37, CD46, CD6, CD68, CD70, CD74, CD82, CDC14B, CDC5L, CDKN1C, CDON, CEBPB, CERK, CES1, CES2, CES5A, CFH, CFI, CGN, CHD8, CHDH, CHERP, CHIA, CHIT1, CHKA, CHKB, CHMP1B, CHMP2A, CHMP2B, CHMP4A, CHMP4B, CHMP4C, CHMP5, CHMP6, CHN2, CHPF, CHPF2, CHRDL1, CHRNA10, CHRNA2, CHRNA3, CHRNA4, CHRNA5, CHRNA6, CHRNA9, CHRNB2, CHRNB3, CHRNB4, CHRND, CHRNE, CHST1, CHST14, CHST15, CHST2, CHST3, CHST4, CHST6, CHST7, CHSY1, CHSY3, CIRSR, CISH, CITED2, CLCA1, CLCA2, CLCA4, CLN3, CLN5, CLOCK, CLPS, CMAS, CMPK2, CNGA3, CNGA4, CNGB1, CNTN1, CNTNAP1, CNTNAP2, COL17A1, COPS5, CORIN, COX11, COX17, CP, CPA3, CREM, CRLS1, CRNKL1, CRY1, CRY2, CRYL1, CSAD, CSGALNACT1, CSGALNACT2, CSNK1G1, CSNK1G3, CTCFL, CTNNBIP1, CTNNBL1, CTNS, CTSC, CTSE, CTSF, CTSH, CTSO, CTSV, CTSW, CUL3, CUL7, CUZD1, CWC15, CXXC4, CYB5A, CYB5R1, CYBB, CYFIP1, CYFIP2, CYLD, CYTH1, CYTH2, CYTH3, CYTH4, DAAM1, DAAM2, DAD1, DAPP1, DBI, DCN, DCTN5, DCTN6, DCXR, DDIT4, DDX3X, DDX3Y, DDX42, DDX46, DECR2, DEPDC1, DEPDC1B, DEPDC7, DERA, DERL1, DET1, DGCR8, DHDDS, DHRS3, DHRS4L2, DHRS9, DHX15, DHX16, DHX58, DHX8, DIAPH2, DIAPH3, DICER1, DKK1, DKK2, DKK4, DLC1, DLL3, DMGDH, DNAH1, DNAH2, DNAH3, DNAI1, DNAI2, DNAJA3, DNAL1, DNALI1, DNASE2B, DNMT1, DNMT3A, DNMT3B, DNMT3L, DOLPP1, DOT1L, DPAGT1, DPF2, DROSHA, DSC2, DSE, DST, DTX1, DTX2, DTX3, DTX3L, DTX4, DUSP10, DUSP14, DUSP16, DUSP2, DUSP5, DUSP8, DUSP9, DYNC1I1, DYNC1LI1, DYNC1LI2, DYNC2H1, DYNC2LI1, DYRK1A, DYRK1B, ECH1, EDA, EDA2R, EDAR, EFNA1, EFNA2, EFNA3, EFNA4, EFNA5, EFNB1, EFNB2, EFNB3, EGR2, EGR3, EHD1, EHD2, EHD3, EHD4, EHMT1, EI24, EIF2AK1, EIF2AK4, EIF4A3, EIF6, ELANE, ELAVL1, ELK4, ELOVL2, ELOVL5, ELOVL6, ELSPBP1, EME1, ENDOD1, ENGASE, ENOPH1, ENPEP, ENPP2, ENPP6, ENPP7, ENTPD2, EPB41, EPB41L2, EPB41L3, EPHA1, EPHA2, EPHA3, EPHA5, EPHA6, EPHA7, EPHA8, EPHB2, EPHB3, EPHB4, EPHB6, EPHX1, EPN2, EPN3, EPX, ERBIN, EREG, ETNK1, ETNK2, ETV3, ETV5, ETV6, ETV7, EXO1, EXOC1, EXOC2, EXOC5, EXOC6, EXOC8, EXOG, EXOSC10, EXT1, EXT2, EXTL1, EXTL2, EXTL3, FABP2, FABP3, FABP5, FABP7, FAF1, FAM13A, FAM13B, FAT1, FBL, FBN1, FBXO2, FBXO43, FBXW8, FCER2, FDPS, FER, FGR, FHL2, FLCN, FLOT1, FLOT2, FMN2, FMO4, FMO5, FOSL2, FRAT2, FST, FSTL1, FTMT, FUCA2, FUT3, FUT4, FUT5, FUT6, FUT7, FXYD4, G3BP2, GABARAPL1, GABARAPL2, GABRB1, GABRB2, GABRB3, GABRD, GABRE, GABRG1, GABRG2, GABRG3, GABRP, GABRQ, GABRR1, GABRR2, GAL3ST1, GALM, GALNT1, GALNT10, GALNT11, GALNT12, GALNT13, GALNT14, GALNT15, GALNT16, GALNT17, GALNT18, GALNT2, GALNT3, GALNT4, GALNT5, GALNT6, GALNT7, GALNT8, GALNT9, GALNTL5, GALNTL6, GANAB, GAS1, GATA1, GATA3, GBA3, GBGT1, GCAT, GCH1, GCNT1, GCNT2, GCNT3, GCNT4, GDF6, GDF7, GDI1, GDI2, GGA1, GGA2, GGA3, GGCT, GGH, GHRL, GHSR, GLCE, GLDC, GLG1, GLO1, GLRA1, GLRA2, GLRA3, GLRB, GM2A, GMIP, GNE, GNMT, GNPDA1, GNPDA2, GNPNAT1, GNPTAB, GNPTG, GNRH1, GNRH2, GOSR1, GOSR2, GPD1L, GPHN, GPR156, GPR35, GPR50, GPR83, GRB10, GREM2, GRID1, GRIN3A, GRIN3B, GTF2A1L, GTF2H5, GTF2I, GTF2IRD1, GTSE1, GUCA1A, GUCA1B, GUCA1C, GUCY2C, GUCY2F, GYPA, H2AB2, H2AB3, H2AC1, H2AC11, H2AC12, H2AC13, H2AC14, H2AC16, H2AC17, H2AC19, H2AC21, H2AC25, H2AJ, H2AZ2, H2BC18, H2BW1, H2BW2, H3-5, H3C4, H4C7, H6PD, HACD1, HACD2, HAGH, HAGHL, HAND1, HAND2, HAP1, HBA1, HBA2, HBB, HCCS, HDAC10, HDAC11, HDAC4, HDAC6, HDAC7, HDAC8, HDAC9, HERC1, HERC2, HERC3, HERC4, HES5, HHEX, HIC1, HIP1, HMGN1, HMMR, HMOX2, HNMT, HNRNPA1L2, HOXA7, HPGDS, HPSE, HPSE2, HS2ST1, HS3ST1, HS3ST2, HS3ST5, HS6ST1, HS6ST2, HS6ST3, HSD17B1, HSD17B2, HSD17B6, HSD17B8, HSPA4, HSPA9, HTRA2, HTT, HUWE1, HYAL2, HYAL3, HYAL4, HYI, ICA1, ID1, ID2, ID3, ID4, IDE, IDO2, IFI30, IFIH1, IFT57, IGLL1, IKZF3, IL13RA2, IL16, IL17B, IL17RA, IL17RB, IL18RAP, IL1RN, IL25, IL33, IMMP1L, IMMP2L, INMT, INSM1, IPMK, IQGAP2, IQGAP3, IQSEC1, IQSEC2, IQSEC3, IRAG1, IRF5, ISG15, ISY1, ISYNA1, JUNB, KCNIP3, KCNJ1, KCNMA1, KCNMB1, KCNMB2, KCNMB3, KCNMB4, KCNQ1, KIF15, KIR3DL3, KLF4, KLHL13, KLHL9, KMT5A, KMT5B, KMT5C, KPNA2, KRT18, L2HGDH, LALBA, LAMP1, LAMP3, LAMTOR3, LAPTM4A, LAPTM4B, LAPTM5, LDB1, LDHD, LEFTY1, LFNG, LHPP, LIN7A, LIPF, LIPG, LLGL1, LLGL2, LMO7, LNPEP, LPCAT3, LPGAT1, LRAT, LRIG1, LRP1, LRP5, LRP6, LRRC4C, LRRK2, LTB, LTBP1, LYPLA2, MACROH2A1, MACROH2A2, MADD, MAF, MAFF, MAFG, MAFK, MAGI1, MAGI2, MAGI3, MAGOHB, MAL, MAN1A1, MAN1A2, MAN1B1, MAN1C1, MAN2A1, MAN2A2, MAN2B2, MAN2C1, MAP2, MAP3K10, MAPK4, MAPK6, MAPK8IP1, MAPK8IP2, MAPK8IP3, MBD3, MBOAT4, MBOAT7, MCHR1, MCHR2, MCOLN1, MDM4, ME2, ME3, MEF2B, MEFV, MFNG, MFSD8, MGAT1, MGAT2, MGAT3, MGAT4A, MGAT4B, MGAT5, MGAT5B, MGMT, MGRN1, MID1, MINPP1, MLH3, MMAB, MMP14, MMP7, MNX1, MOGS, MPDZ, MPHOSPH6, MPST, MPV17, MPV17L, MPZ, MPZL1, MRPL11, MRPL13, MS4A1, MTA1, MTA3, MTAP, MTHFS, MTREX, MUC2, MUS81, MVB12A, MVB12B, MYF5, MYF6, MYO10, MYO9A, MYO9B, MYOG, NAE1, NAGK, NAGPA, NAIP, NANP, NANS, NAPRT, NAPSA, NCAPD2, NCKAP1L, NCR1, NCR2, NCR3, NDST1, NDST2, NDST3, NDST4, NEDD8, NEFH, NEFM, NEGR1, NEIL1, NEIL2, NEIL3, NF1, NFASC, NFYB, NFYC, NHEJ1, NHERF1, NHERF2, NHLRC1, NIT2, NKD1, NKD2, NLGN1, NLGN2, NLGN3, NLGN4X, NLN, NLRC4, NLRP1, NLRP3, NLRX1, NMUR1, NMUR2, NOD2, NODAL, NOSIP, NOSTRIN, NOX3, NPAS2, NPC1, NPC1L1, NPC2, NPL, NPPB, NRCAM, NRF1, NRG4, NRP2, NRXN1, NRXN2, NRXN3, NSD1, NSD2, NSD3, NSMAF, NTN1, NTN4, NTNG1, NTRK3, NUDT19, NUDT5, NUDT9, NUMB, NUMBL, ONECUT3, OPLAH, OR10G6, OR10J4, OR10W1, OR11A1, OR11G2, OR11H1, OR11H4, OR11H6, OR11L1, OR12D2, OR12D3, OR13A1, OR13C2, OR13C3, OR13C4, OR13C5, OR13C8, OR13C9, OR13D1, OR13F1, OR13G1, OR13H1, OR13J1, OR14A16, OR14A2, OR2A1, OR2A7, OR2AJ1, OR2AP1, OR2B8, OR2I1, OR2J1, OR2L5, OR2T35, OR2T7, OR2V1, OR4C5, OR4E1, OR4F21, OR4F29, OR4K3, OR4Q2, OR52E5, OR52J3, OR5B2, OR5H1, OR5H14, OR5H15, OR5K3, OR5K4, OR5V1, OR5W2, OR6J1, OR6P1, OR7D2, OR8B3, OR8G1, OR8U8, OTUD5, OXA1L, P4HA1, P4HA2, P4HA3, PAFAH1B2, PAFAH1B3, PAFAH2, PAOX, PAPOLB, PAPOLG, PAQR5, PAQR7, PARK7, PARP2, PARP3, PARP4, PARVG, PATL1, PAX3, PCBD1, PCSK5, PCSK6, PCYT1A, PCYT1B, PCYT2, PDC, PDCD6IP, PDE5A, PDE6A, PDE6B, PDE6C, PDE6D, PDE6G, PDE6H, PDE9A, PDIA3, PDIA4, PDSS1, PDSS2, PDZK1, PELP1, PEMT, PER1, PER2, PER3, PERP, PEX1, PEX10, PEX11B, PEX11G, PEX12, PEX13, PEX14, PEX16, PEX2, PEX26, PEX5, PEX6, PEX7, PFN3, PFN4, PGAM4, PGK2, PGLYRP1, PGM2L1, PGM3, PGP, PGS1, PHB2, PHGDH, PHOSPHO1, PIDD1, PIGR, PIGY, PIGZ, PIK3AP1, PIM2, PINK1, PIR, PISD, PIWIL1, PIWIL2, PIWIL3, PIWIL4, PKP2, PLA2G4D, PLA2G4F, PLEKHO2, PLOD1, PLOD2, PLOD3, PLRG1, PLXNB2, PMS2, PNLIPRP1, PNPLA3, PNPLA4, POLH, POLM, POMP, PORCN, PPA1, PPA2, PPIE, PPIH, PPIL1, PPM1B, PPM1D, PPOX, PPP1R14A, PPP1R1A, PPP1R3A, PPP1R3B, PPP1R3C, PPP1R3D, PPP2R3A, PPP2R3B, PPP5C, PPT1, PPT2, PQBP1, PRAM1, PRDX1, PRDX5, PRDX6, PREB, PRG2, PRICKLE1, PRICKLE2, PRODH2, PRPF18, PRPF3, PRPF31, PRPF38A, PRPF38B, PRPF40A, PRPF40B, PRPH, PRPH2, PRSS1, PRSS2, PRSS3, PRUNE1, PSAPL1, PSAT1, PSD, PSD2, PSD3, PSD4, PSMA8, PSMB11, PSME4, PSPH, PSTK, PSTPIP1, PTCRA, PTDSS1, PTDSS2, PTF1A, PTGDS, PTGES, PTGES2, PTPA, PTPN13, PTPN5, PTPRJ, PTPRN, PTPRN2, PTPRZ1, PTS, PUF60, PXMP2, PXMP4, PYCR2, PYCR3, PYDC1, RAB11FIP1, RAB11FIP2, RAB11FIP3, RAB11FIP4, RAB11FIP5, RAB13, RAB1A, RAB22A, RAB23, RAB2A, RAB31, RAB3B, RAB6A, RAB7A, RAB8A, RAB9A, RABEP1, RACGAP1, RAD23A, RAD51B, RAD51C, RAD51D, RAD54B, RAD54L, RAET1G, RAET1L, RAG1, RAG2, RAP2B, RASA2, RASGRP4, RBBP8, RBKS, RBM17, RBM22, RBM25, RBPJL, RCC1, RCOR1, RDH10, RDH11, RDH12, RDH16, RDH5, RDH8, RDX, RELB, RELT, RENBP, REST, RETSAT, REV1, REV3L, RFNG, RFT1, RGS3, RHOBTB1, RHOF, RHOJ, RHOT1, RHOT2, RHOU, RHOV, RNASE3, RNASEH1, RNASEH2A, RNASEH2B, RNASEH2C, RNF125, RNF41, RNF7, RO60, RPE65, RPL10L, RPL22L1, RPL36AL, RPRM, RPS27L, RSL24D1, RUFY1, SAE1, SARDH, SART1, SAT2, SCARB2, SCLY, SEC22B, SEC23A, SEC24A, SEC24B, SEC24C, SEC24D, SEC31A, SEC62, SEC63, SEMA3B, SEMA3C, SEMA3D, SEMA3F, SEMA3G, SEMA4B, SEMA4C, SEMA4F, SEMA4G, SEMA5B, SEMA6B, SEMA6C, SENP2, SEPHS1, SEPHS2, SEPSECS, SERPINA5, SERPINB5, SERPIND1, SESN1, SESN2, SESN3, SET, SETD1A, SETD1B, SETD2, SETD7, SETDB1, SETDB2, SETMAR, SFRP1, SFRP2, SFRP4, SFRP5, SGK1, SH2B1, SH2B3, SH2D1A, SH2D1B, SH2D2A, SH3BP2, SH3GL1, SH3GL3, SHISA5, SIGLEC1, SIKE1, SIPA1, SIRT1, SKIC3, SKIC8, SKIL, SLC19A1, SLC19A2, SLC19A3, SLC25A15, SLC25A2, SLC25A21, SLC25A32, SLC27A4, SLC27A6, SLC33A1, SLC46A1, SLIT1, SLIT3, SLK, SLU7, SMAP1, SMAP2, SMNDC1, SMPD3, SMPD4, SNAP29, SNAP47, SNF8, SNRNP27, SNRPC, SOAT1, SOAT2, SOCS5, SOCS7, SOD3, SORD, SOX17, SP100, SP3, SPAG9, SPAM1, SPEN, SPHKAP, SPIRE1, SPIRE2, SPR, SPRED1, SPRED2, SRD5A1, SRD5A3, SRR, SRSF10, SRSF8, SSH1, SSH2, SSH3, SSX2IP, ST3GAL4, ST3GAL5, ST3GAL6, ST6GAL1, ST6GALNAC1, ST6GALNAC3, ST6GALNAC4, ST6GALNAC5, ST6GALNAC6, ST8SIA5, STAG3, STAMBP, STARD13, STARD8, STEAP3, STIP1, STK3, STMN1, STON1, STS, STT3A, STT3B, STUB1, STX17, STX18, STX19, SUGT1, SUMF1, SUOX, SUV39H1, SUV39H2, SV2A, SV2B, SV2C, SYDE1, SYDE2, SYF2, SYMPK, SYT2, SYVN1, TAF1L, TAF2, TAF5L, TAF6L, TAF7, TAF7L, TAF9B, TAGAP, TAOK2, TAOK3, TAPBP, TARBP2, TARS3, TAS2R1, TAS2R10, TAS2R13, TAS2R14, TAS2R16, TAS2R19, TAS2R20, TAS2R3, TAS2R31, TAS2R38, TAS2R39, TAS2R4, TAS2R40, TAS2R41, TAS2R42, TAS2R43, TAS2R45, TAS2R46, TAS2R5, TAS2R50, TAS2R60, TAS2R7, TAS2R8, TAS2R9, TAX1BP3, TBKBP1, TBL1Y, TBX2, TCERG1, TCF12, TCF3, TCF4, TEC, TECR, TENT4A, TEP1, TFDP2, TG, TGM2, THOC1, THOC2, THOC3, THOP1, TIMP3, TJAP1, TJP3, TKTL1, TKTL2, TLE1, TLN2, TMSB4Y, TNFRSF11B, TNFRSF12A, TNFRSF18, TNFRSF19, TNFRSF21, TNFRSF4, TNFRSF6B, TNFRSF8, TNFSF14, TNFSF15, TNFSF18, TNFSF4, TNFSF8, TNFSF9, TNKS, TNS1, TOB1, TOB2, TOMM40, TOMM40L, TOP2A, TOP2B, TOP3A, TOP3B, TP53AIP1, TP53I3, TPH2, TPK1, TPP1, TPX2, TRA2A, TRA2B, TRDMT1, TRIM21, TRIM25, TRIM32, TRIM37, TRIP12, TRIP6, TRPC1, TRPM5, TRPV1, TRRAP, TSG101, TSNARE1, TSPO, TTK, TUBA4B, TUSC3, TWIST1, TXK, TXNDC12, TXNRD2, U2SURP, UAP1, UBA2, UBA3, UBA6, UBC, UBE2B, UBE2D2, UBE2D4, UBE2E3, UBE2H, UBE2I, UBE2K, UBE2NL, UBE2O, UBE2Q1, UBE2Q2, UBE2QL1, UBE2R2, UBE2S, UBE2U, UBE2W, UBE2Z, UBE3B, UBE3C, UBE4A, UBE4B, UBOX5, UBR5, UCHL1, UGCG, UGT8, UNC5A, UNC5B, UNC5C, UNC5D, UPRT, URAD, USE1, USH1C, USP1, USP39, USP8, UST, UTRN, VAMP3, VAMP4, VAMP5, VANGL1, VANGL2, VCAN, VNN1, VNN2, VPS25, VPS28, VPS36, VPS37A, VPS37B, VPS37C, VPS37D, VPS45, VPS4A, VPS4B, VTA1, VTI1A, VTI1B, WBP11, WEE2, WT1, WWP2, XPO5, XRCC2, XRCC3, XYLB, YBX3, YKT6, YWHAB, YWHAZ, ZBP1, ZBTB17, ZBTB32, ZBTB7A, ZCCHC7, ZDHHC21, ZIC2, ZMAT2, ZMAT3, ZNF274
Column: pone.0096153.s009.xlsx-Table_S5_Gene_set_overlaps-Genes_unique_to_one_gene_set
Caption: more than 3 gene sets and 1,700 genes unique to only one gene set (**Table S5**)  A large proportion of genes making up the curated gene sets (Biocarta, KEGG, and Reactome) appear in 3 or more gene sets. Column A gives the list of genes appearing in 3 or more gene sets. Column B lists genes unique to only one gene set.(XLSX)  Click here for additional data file

Genes (609): AARS1, ABAT, ABCB1, ABCB6, ABCC3, ABHD5, ABLIM3, ACADM, ACADSB, ACKR1, ACO1, ACSL5, ACSS2, ACTB, ACTR2, ACVR1B, ADA, ADCY9, ADH1C, AHCYL1, AK3, ALAD, ALCAM, ALDOB, AMT, ANGPT2, AP2B1, AP4B1, APC, APLNR, APPL1, ARF3, ARHGAP30, ARHGEF6, ARPC1B, ARPC2, ARRB2, ARSG, ASAH1, ASH1L, ASPA, ASPH, ATF6, ATG4B, ATP2A2, ATP5F1D, ATP5PO, ATP6V0E1, ATP6V1C1, ATP6V1F, AUH, AURKA, B4GALT3, BACE2, BCAT2, BCL2L11, BDH1, BDH2, BECN1, BET1L, BLM, BRCA2, BRD4, BUB3, C1QA, C1QB, C2, C5AR1, CA8, CACNB3, CADM1, CALR, CALU, CANX, CARD6, CARD8, CARS1, CASK, CASP1, CASP4, CASP5, CAVIN1, CBL, CBR3, CCL11, CCL2, CCL20, CCL24, CCL7, CCN4, CCNB1, CCR1, CCR10, CCR2, CCR5, CCT5, CD27, CD274, CD276, CD40, CD44, CD59, CD68, CD74, CD80, CD81, CDC20, CDC25B, CDC6, CDH1, CDH3, CDH5, CDKN2C, CDS1, CDS2, CEBPA, CEBPB, CENPE, CEP135, CEP70, CFB, CFTR, CGN, CHDH, CHKA, CHP2, CHRM3, CIITA, CLASP2, CLDN15, CLN3, CNTNAP2, COL4A2, COL6A2, COPA, COX15, COX4I1, COX5A, COX5B, CPA3, CPT2, CR1, CRAT, CREB3L2, CREM, CS, CSF1, CSF2RB, CSF3R, CSGALNACT1, CTLA4, CTSA, CTSB, CTSC, CTSH, CTSK, CTSL, CUL2, CUL4A, CUL7, CXCL2, CXCL3, CXCL5, CYBA, CYLD, CYP3A4, DAB2, DBNL, DCN, DDC, DDOST, DFFA, DGKD, DGKQ, DIAPH3, DICER1, DOK2, DSC2, DSE, DTX4, DTYMK, DUSP16, DUSP4, ECT2, EDN3, EDNRA, EGFR, EHD4, EIF3K, EIF4G3, ELK4, ELMO1, ENDOG, ENO1, ENPP1, EPB41, EPN3, ERBB2, ERBB3, ESRRA, ETS1, EXOC6, FANCD2, FANCI, FAR2, FBXO6, FBXW2, FBXW7, FCER1G, FCGR2A, FCGR2B, FCGR2C, FCGR3B, FDFT1, FDPS, FEN1, FFAR2, FGF9, FGFR2, FLNB, FMO5, FOSL2, FPR1, FPR2, FSCN1, FUS, FUT8, FYB1, FYN, FZD2, FZD5, GAB2, GABRP, GALM, GALNT12, GART, GFUS, GGT7, GJB1, GJD3, GLRX, GMPR, GNA11, GNAS, GNB1, GOT1, GPR65, GPX1, GRB2, GRB7, GRK5, GRK6, GSS, GTF3C2, H2AX, HACD2, HCK, HDAC8, HERC2, HGF, HHEX, HIP1, HLA-DMA, HLA-DMB, HLA-DPA1, HLA-DQB1, HLA-DRA, HNF4A, HNRNPC, HPSE, HSD17B2, ICAM1, ICAM4, IFI30, IFITM1, IFNG, IFNGR1, IGF1R, IL10RA, IL11RA, IL15RA, IL18R1, IL1R1, IL23A, IL2RA, IL6R, IL6ST, IMPDH1, IQSEC1, ITCH, ITGA11, ITGA4, ITGA8, ITGAM, ITGAX, ITGB2, ITPK1, ITPKA, ITPR1, JAK2, JUND, KARS1, KDELR2, KDELR3, KDR, KIT, KMO, KMT5A, LAMA4, LAMB1, LAMC1, LAMP1, LARS1, LCP2, LPCAT1, LPCAT2, LPL, LRRK2, LSS, LYN, MAD2L2, MADCAM1, MAFK, MAGI1, MAGI2, MAGI3, MALT1, MAML2, MAN1A2, MANBA, MAP3K3, MAP3K8, MAP4K4, MAPK1, MAPK9, MAPKAPK2, ME1, MED23, MFSD8, MGAT4B, MICB, MIF, MKNK2, MLX, MMP9, MPL, MPST, MPV17, MUTYH, NADK, NADSYN1, NAMPT, NCF2, NCOA3, NDST2, NEU4, NF1, NFIB, NLN, NLRC4, NNMT, NOTCH3, NPY1R, NR5A2, NRP1, NSMAF, NUP62, OCLN, OGDH, OPN3, OSM, OSMR, OXCT1, P4HA1, PAFAH1B1, PAG1, PAPOLG, PARVB, PCBP1, PCSK1, PDCD1LG2, PDCD6IP, PDE4C, PDGFRB, PDIA3, PDZK1, PECAM1, PF4, PFKFB3, PFKP, PGF, PGM1, PGM3, PHKA1, PHKA2, PHYH, PI3, PI4KB, PIGP, PIK3C3, PIK3R1, PINK1, PIWIL2, PLA2G2A, PLAU, PLAUR, PLD3, PLEK, PLXNB1, PNOC, POLR1C, POLR2D, PPBP, PPID, PPM1B, PPP1R1B, PPP1R3B, PPP2R2A, PPP2R5C, PRDX6, PREX1, PRKAA1, PRKAB1, PRKAB2, PRKAG1, PRKAR1A, PRKAR2A, PRKCI, PROK2, PRPF6, PSAT1, PSD3, PSMA2, PSMA4, PSMA5, PSMA7, PSMB4, PSMB8, PSMB9, PSMC2, PSMD1, PSMD4, PTAFR, PTGS1, PTPN11, PTPN13, PTPRF, PTPRM, PTTG1, PVR, QPRT, RAB11A, RAB11FIP4, RAB31, RAB5A, RAC2, RAMP2, RAPGEF4, RASGRP3, RASSF1, RASSF5, RBKS, RBM17, RBM22, RBM8A, REG1A, RFT1, RFX5, RHOH, RHOJ, RIPK2, RIT1, RNASEH2A, RND1, RPL22L1, RPL26L1, RPS6KA2, RTN4, SAR1B, SCAP, SDC1, SEC11C, SEC24A, SEC62, SELP, SEMA4A, SEMA4D, SEMA5A, SEMA6D, SEPHS2, SERPINA1, SERPINB6, SERPINE1, SLC13A2, SLC15A3, SLC15A4, SLC16A1, SLC19A1, SLC19A3, SLC1A3, SLC1A4, SLC20A2, SLC23A1, SLC23A2, SLC26A3, SLC26A6, SLC28A3, SLC29A1, SLC35D1, SLC36A1, SLC39A4, SLC39A5, SLC46A1, SLC5A1, SLC6A19, SLC8B1, SLC9A2, SLC9A8, SLK, SMAD2, SMAD4, SMAD7, SMOX, SMURF1, SNCAIP, SNRPC, SNRPD2, SNX13, SOCS1, SPAG9, SPRED2, SRGAP2, SRP54, SRPRB, SSR1, SSR2, SSTR1, SSTR2, ST3GAL2, STAM2, STAT1, STAT2, STAT3, STAT4, STING1, STK11, STS, STT3A, SULT1A1, SULT1A2, SUPT4H1, TAGAP, TANK, TAP1, TAP2, TCF3, TEP1, TGFB1, TGFBR1, THBS1, THRA, THRB, THY1, TIMP1, TIMP3, TJP3, TLN1, TLN2, TLR1, TLR4, TLR8, TNFRSF18, TNFRSF4, TNFSF13, TNFSF13B, TNFSF8, TPX2, TRIP6, TUBB, TYMP, TYMS, TYROBP, UBE2B, UBE2D3, UBE2L3, UBE2N, UBE2Q1, UCKL1, UGT2B28, ULK3, UROD, VAMP1, VAPA, VDR, VEGFC, VHL, VIM, VNN1, VNN2, VPS36, VPS37A, VPS37B, VWF, WAS, WNT5A, XPO1, XPO5, YKT6, ZWILCH
Column: pone.0096153.s008.xlsx-Table_S4_GWAS_Expr_gene_list-Intersect_of_GWAS_and_gene_expression
Caption: explored the overlap between gene expression and GWAS at the individual gene level in **Table S4**  Gene-level overlap between gene expression and GWAS data. Column A lists the genes which are differentially regulated in gene expression in all three data sets (Denson, Olsen, Planell). Column B lists the genes with adjusted P values below 0.05 in meta-analysis. Column C is the intersection between Column A and B.(XLSX)  Click here for additional data file

Paper: PMC4006814
